Source: Rummagene, which extracts columns of genes from supplementary tables. Genes are given as human symbols even where the study used another organism, and not in the table's order.

Genes (190): BICDL1, TIMM50, HPRT1, SCRT2, ZSCAN1, PDE4C, CDR2, KCNN4, GNAO1, KLK10, KNSTRN, MED16, LRRC37B, POLRMT, SPNS2, DUOX2, ATP6AP2, TM6SF2, RIMS4, PALM3, THAP10, CACNG4, TEX30, UBQLN2, ATP23, PRC1, KCNJ6, CHP2, GATD3, ZBTB45, WDR7, NOTUM, LSM14B, ZNF780B, LONP2, FBXO27, GDI1, LRRK2, DPH1, STAC2, SERP2, ZNF628, ABCB9, PCSK2, SLC35F2, PPP4R4, USP11, IRGQ, FANCA, BRMS1L, ZNF77, ZNF174, SP6, UNC13C, ATP8A2, PARP6, TULP2, PTPRR, PNPLA3, RPUSD4, MEIS2, LRRC4B, PRMT1, DTWD1, EBP, IDS, RPP25, SBNO1, PRRT2, FMN1, MACROD2, VN1R1, GNG2, GSG1L, SLITRK4, CASK, GNG7, POLR2C, ZNF597, KCNC2, RAD51D, DYM, SPC24, G6PD, SEL1L, SLC16A8, MGAT3, TMEM186, TCF25, THAP11, CCT8, TOM1L1, ABCC1, FRMPD4, SH3KBP1, ZC3H7B, ITPKA, CACNG8, KCTD13, ARHGAP44, ADSL, THUMPD1, SHISAL1, IRS2, NMRK2, ARMCX1, CPT1C, EIF3L, SYNGR3, SNAPC2, SUCLA2, EIF1AX, TGFBR3L, RASD2, CHRNA4, EIF2S1, DRG2, TOX2, EEF2, CSNK2A2, AP3B2, TDRD12, HDAC5, NELL2, PPM1E, TNPO2, ESCO1, ARHGDIA, RNF24, MYH10, SYNDIG1, PLEKHD1, LMTK3, CALM3, SLC66A2, PIM2, NOMO1, MYADM, IL11, TTC5, CPLX3, PIP4K2C, LRRN4, YWHAH, SPTB, ZNF287, FSIP1, XIAP, MTMR4, FRMPD3, POLE, ZNF592, PARPBP, PAK3, ZNF335, IKBKG, RRAD, SELENOV, PSPC1, CBLN2, RASL10A, ATRN, CDH13, YBX2, SYS1, VPS39, PTPRA, RANGAP1, PRICKLE1, SIPA1L3, RBBP9, RAB15, TOX3, ADAM11, TMLHE, ST8SIA5, PHLDB3, NUDT14, APC2, SACS, SEPTIN5, WIPF2, ALKBH5, TOMM40, CDC50B, SOCS7, REXO5, ZNF430, CBARP, ZNF132
Column: elife-70779-fig8-data2.xlsx-Raw_enrichment_results-Unnamed_1138
Caption: of the adjusted p-value of each term. See also Figure 8—source data 1 and **Figure 8—source data 2**  Enrichment results of the genes in the consensus module (colored ‘turquoise’)

Genes (194): DPF1, DIRAS1, SHANK1, MC1R, GDE1, R3HDM4, PRKCB, UBL4A, MAP7D2, ZNF106, CACNA1I, OSBPL8, EFNB2, TXNDC16, PRPS1, ST13, TLE5, RAB35, PIGT, SLC16A7, AP2A1, TMEM229B, PRPS2, SEC23B, IKBKG, RAB3D, C2CD4C, EEF2, PPM1E, IGSF5, LTK, ADRA1D, VPS33B, CNTN1, DACT3, TMEM185A, ZBTB45, ZNF45, SLC38A1, EPOP, HSFX1, ARHGEF25, PARP2, GNB1L, NEURL4, CBLN1, ULK3, KCNQ2, YJEFN3, DOC2A, DHDH, ARMCX3, SLC27A2, ALPK3, ZCCHC3, PMM2, MYBBP1A, TMEM184B, FAABTP, RHBDL3, SKA3, DDX10, MAFG, CACNG1, LIPG, RCVRN, CACNG8, DKC1, IGLON5, CDC6, ZSCAN18, ZNF780A, PRKACA, SRPRA, PITPNM2, ZNF714, BMP2, PLK5, REXO5, DCAF12L2, BFSP1, GEMIN7, PGAM5, LRFN1, EDC4, ATF5, LDAF1, CPT1C, SLC8A3, DOK4, HOMER2, ARHGEF7, KRABD4, AIRE, SHF, ADISSP, LARGE1, SPIRE2, DYRK1B, ZNF772, ERICH6B, RPGRIP1L, SLC12A6, TP53RK, CCDC106, OTUD5, ZBTB7A, RASL10B, DBNDD1, ST8SIA3, GPR176, MIEF2, NR2E3, CDIPT, TEF, BAHD1, IFT38, KLK5, RNF6, UBOX5, CELF6, ZNF575, MBOAT7, SULT2B1, PVALB, MTHFD1, BAIAP2L2, SPIN3, SNAPC2, APMAP, HS3ST2, GPHN, ELL, AP1B1, PNPO, FLCN, HLF, HROB, SS18L1, PALM, IGF1, RSPO4, GINS3, SCAMP5, DDX55, RTBDN, CTXN1, MYZAP, DCX, CPAP, NETO1, AMFR, PCSK2, NECAB2, PUS7L, ELAC2, RMC1, FBXL20, RTL6, RAB15, UBE2S, ZNF222, CNKSR2, C14orf132, CILP2, HDHD2, MYO15A, ZC3H7B, ZNF41, BTBD6, YWHAB, SBK1, SLC9A5, GDPD1, WDR13, CASK, NTHL1, ENTPD6, GDAP1L1, SPRED1, SGSM2, ZNF597, NUDT15, TIAM1, RAC3, SPRY3, GALC, SPHK2, PDXDC1, EFTUD2, SSTR1, FAAP24, EFNA2, SMIM10L2B
Column: elife-70779-fig8-data2.xlsx-Raw_enrichment_results-Unnamed_1139
Caption: of the adjusted p-value of each term. See also Figure 8—source data 1 and **Figure 8—source data 2**  Enrichment results of the genes in the consensus module (colored ‘turquoise’)

Genes (194): ACBD4, KRABD4, TUBB3, ENTPD6, RPAP1, OCRL, BTBD1, HRH3, EPN1, CTXN1, TSC22D3, TAFA2, ZNF628, DESI1, XRCC1, TRHDE, REXO1, MED9, ARG2, L3MBTL2, POLRMT, DYM, TVP23B, CDK8, TMEM74B, ADAM21, C17orf75, ATP6V0D1, SMARCA1, SLC38A8, ALDH1A2, SV2B, ZNF549, TSLIG3B, NEUROD2, TOM1, NEFH, CD99L2, PPP1R37, MNT, FITM2, SIAH3, SPATA7, DBP, CFAP61, FTO, FAM219B, KLK5, KDM8, EEF1A2, BEX1, CCDC92, EIF2S1, SYN1, PBX4, RRN3, LENG9, DOC2B, NEDD4L, TCF25, ELAVL1, GLTPD2, EIF1AX, TEX29, PWWP3A, ARMCX2, SULF2, TOX3, SEC23A, SLX4, SENP8, ADSL, RTL10, TRAPPC2, ZNF223, FBXO22, SMIM10L2A, GAS7, SPINT2, DDX28, ZCCHC3, LDAF1, VSIG10L, FOXRED1, KATNB1, ZNF584, PIP4K2B, TMEM117, TNK1, NALF1, JOSD1, LRRC57, EIF2AK4, KISS1R, MYO5B, IL13RA2, SLC37A1, TMUB2, POLR3F, KLHL34, ZBTB25, COX10, MAMLD1, ADGRL1, DUS1L, PLCB1, MPP1, IFT38, G6PD, HUNK, ARIH1, GPHN, MTRFR, PRR15L, ALKBH5, GSKIP, TFE3, MAP3K10, MBOAT7, ZNF208, PSMC4, ANKRD29, LHB, OTUD5, FGF9, GNA11, THUMPD1, PGBDF, ATP8A2, CREB3L3, ELAVL3, GPR137C, SIRT4, GPATCH1, TIMM50, CRYM, USP31, AMIGO2, ATF5, HAPSTR1, PPHLN1, PKD1, NUP50, ZNF473, ZBTB7A, NOTUM, KAT14, AP2A1, NPIPA7, CCDC32, STRN4, FASTKD5, ARHGEF9, PRNP, AFG2B, YPEL2, PYGB, CDC25B, KLK10, MMD, THOP1, LPCAT4, NTRK3, CTSA, ANKLE2, NRSN2, ARSG, SPHK2, KCNJ4, SYT1, CRIP2, FTSJ1, SULT1A2, TLCD3B, DMXL2, MISP, CFAP410, CATSPERG, DKC1, KRT23, CALR, SEZ6L2, NT5DC3, GCAT, NUDT21, GOT2, TRIM37, C11orf87, ZNF493, ZNF407, KCNS1, PIP4P1, FNDC3A, TMEM59L
Column: elife-70779-fig8-data2.xlsx-Raw_enrichment_results-Unnamed_1140
Caption: of the adjusted p-value of each term. See also Figure 8—source data 1 and **Figure 8—source data 2**  Enrichment results of the genes in the consensus module (colored ‘turquoise’)

Genes (191): HSP90B1, CCDC120, LIN7B, OGFOD1, PHOSPHO1, ZNF416, LIPG, ZNF473, RDH13, STMN3, RBBP9, KCND1, NELL2, SLC23A2, PYGB, LAMP5, BBS4, SLC25A14, BRCC3, IGLON5, POLR3F, MIEF2, TTC39C, KCNC3, MAPK3, NLGN2, KCTD13, RPP25, DET1, GNPNAT1, DEF8, TRAPPC6B, SNPH, RAC3, GGN, ZNF554, ST8SIA2, RPUSD2, LIG4, PTGIS, ZNF426, FASN, TTC9, SLC9A7, VPS39, ZNF653, PALM, ADAMTS10, POLR2E, GRIN2A, MEIOC, INSM1, REXO5, TMEM229B, NIPSNAP1, ZNF233, SLC9A6, CTCF, SSTR2, ZNF324B, TEDC1, ZNF14, GJD2, MBTPS1, GATC, SREBF2, PTCHD1, MEI1, SCO1, DBP, KLHL13, PARP6, KRT17, NKPD1, LIPC, CA11, ABCC1, LIN7A, PRICKLE1, NRG4, NOG, PSMD11, USP9Y, EARS2, LZTS3, ZNF675, ANKRD54, B4GALNT1, MPP1, ZC3H7B, CNKSR2, SMG8, TRAP1, EEF2K, ZNF582, MINK1, LASP1, ASB12, DHX40, LENG9, APC2, CDH8, ARHGAP36, DNAL4, ANKRD24, FKRP, PPM1H, CELF5, SLC30A4, RDH11, ARHGAP20, EIF3C, PDZD9, RASGRP1, SUCLA2, GID8, PKNOX1, SACK1G, JOSD1, SOX1, CCDC106, HEXIM1, AZU1, ZNF208, TIRAP, URB1, MCHR1, PORCN, LYPD5, VSTM2B, MC1R, CDADC1, LRP3, TMEM106C, AP1S2, TTC8, RTN4R, TRIB3, SBNO1, MBD1, ATXN7L3B, KLF16, AP5S1, GNAO1, AKAP5, LIAT1, NRSN2, TTC9B, WASF3, ZNF219, KLK10, SACS, NLRC3, CRTC1, LYSMD2, NPIPA9, WFDC2, GGNBP2, DISP2, ZNF780A, NANP, GSG1L, HAUS2, RNF6, GID4, ZNF615, IKBKG, CD99L2, ATF5, GRP, ESRP2, SELENOV, PTGR3, SUMO3, FOXRED2, USB1, ZNF235, VRK1, SIRAL2, AKAP8, MPHOSPH8, TTPAL, ACSL4, RAP1GAP2, NACC1, PGAP3, ZSCAN2, RAB26, PRRG3, ZNF335, HS3ST3B1
Column: elife-70779-fig8-data2.xlsx-Raw_enrichment_results-Unnamed_1141
Caption: of the adjusted p-value of each term. See also Figure 8—source data 1 and **Figure 8—source data 2**  Enrichment results of the genes in the consensus module (colored ‘turquoise’)

Genes (191): PANK2, FUT1, B9D1, MEIS2, PIN1, TRIB3, LDAF1, DPY19L2, RORA, CERK, GARIN5A, BMP4, ZNF229, C19orf12, BLOC1S3, ZNF286A, ZNF649, ZNF93, SPRED3, KCNC2, NIPA2, GINS1, ADAM11, BEAN1, STK26, EPS8L1, KLHL34, PSPC1, ZNF473, ZNF559-ZNF177, ZNF324, DYRK1B, CSNK1D, SPOP, LRRC28, DDRGK1, CABYR, ZNF441, DOC2A, ZNF48, SLC35G6, SYT3, VPS53, SBK1, NF2, NPTXR, NUDT15, POLR3E, CDS2, PAK3, ADCY9, PLK5, GDE1, BRCC3, EBP, GTSE1, CARMIL2, ATF7IP2, AMFR, SYNJ1, CSNK2A1, TVP23B, TMEM62, SLX4, FASN, CSNK1G2, AGAP2, SUPT16H, IGLON5, ZNF726, ZNF181, ACOT9, SIRPA, CBARP, CDK5R1, FSIP1, EIF3L, RNF152, NOMO3, DDX55, SYAP1, COG1, ZNF675, MED16, SIK2, TUBB3, ZIK1, BCL11B, PLA2G15, DNAJC5, ZNF285, TMEM117, UBFD1, SLC25A17, SCAMP5, RAB39B, RYR1, HSDL1, COL2A1, KPNA3, RDH12, DGKE, SMIM45, SHD, PSMD3, KCNQ2, FBXO33, SCARB1, ZNF57, C17orf107, MAP3K10, MAP3K9, SREBF2, BAHD1, IER2, ZNF74, RADX, GLT8D2, DHRS11, DRG2, CDK8, ZNF592, EEF2K, WDR45, NPAS1, CASKIN1, BOLA2, GALR1, FGF13, CDK16, TPX2, CABP1, PSMC1, YPEL2, CLTC, LASP1NB, PPP2R1A, MYO5B, NUP93, C19orf73, AZU1, CCNP, TMEM266, EPN1, DKC1, CACNG2, SLX9, ZNF667, BEX5, WIZ, KLHL10, TBC1D25, HEXIM2, ARHGAP36, HOMER3, ARIH1, HCN4, CTSA, NALF2, F7, NLRP2, ZNF222, PPFIA2, KIRREL3, RBBP9, TEF, SLC12A1, CPAP, SLC12A5, ARG2, FZR1, NAPB, SKA1, SERINC3, IRS2, SEC23B, MESP1, SLC38A1, ADPRM, MMP15, RAD51, TMOD2, DNAL4, GPR12, WDR44, P2RX5, SPTB, GABRQ, RRP1B, PAK5, SPATA2
Column: elife-70779-fig8-data2.xlsx-Raw_enrichment_results-Unnamed_1142
Caption: of the adjusted p-value of each term. See also Figure 8—source data 1 and **Figure 8—source data 2**  Enrichment results of the genes in the consensus module (colored ‘turquoise’)

Genes (192): USP11, PARD6A, AMIGO2, EFTUD2, APPBP2, PNMA3, BBC3, TMC2, RBBP7, ZNF335, USP12, CORO7, ZNF223, CABP7, KLHL22, CBX6, DNAAF9, DHX40, CDH22, LYSMD4, ANKEF1, WDR13, TNFRSF11A, SLC24A3, ADARB1, CFAP20, SULT1A4, CAPN12, ARHGEF7, ZNF528, PEAK1, LANCL3, DEF8, SACK1G, EFNA2, ST13, TNFRSF13C, EIF3C, TTC19, CYP46A1, XKR7, PSMC4, ATP8A2, MLST8, SKA3, MFSD12, DCTN5, LDOC1, CDKN3, MBTPS2, DBNDD1, FDXACB1, RDH11, FOXK2, TULP2, FAM117A, SPRED1, TAFA5, MPP1, NANP, RAB39B, MBD1, TLN2, ARMC6, LEO1, ZFP28, LHB, SRXN1, TMLHE, RDH13, CLEC16A, SEPTIN3, ZNF512B, GPX2, NPTXR, RNF112, RAB2B, ZNF689, WASF3, THUMPD1, ZNF30, IFNAR1, NPTN, REXO1, CHGB, CRYM, ERCC2, CSNK2A1, UNC119B, ZNF615, MBD2, DLG3, TMSB15A, EPS15L1, OSBPL8, EEF1A2, RNF128, CCNE1, SPTBN4, ZNF521, TUBGCP5, PLXDC1, KCNJ1, FMNL1, KICS2, FADS6, STK26, TXNRD1, BBS4, LRFN5, ZNF582, TRAP1, RYR1, ALPK3, ACLY, GEMIN4, PPFIA3, R3HDM4, ZBTB45, KCNC3, ALKBH5, CSNK1D, ZCCHC12, ADRA1D, CCDC32, DESI1, ZNF878, PVALB, ASIC2, MESP2, NELL2, NUDT21, CCDC92, CFAP61, FBXO22, ZNF726, GPR176, MAP2K4, CERK, ADPRHL1, ZSWIM4, IL13RA2, SLC6A15, SHFL, PIN1, KLK5, CAMKK1, MRM1, ZNF180, VSIG10L, BCAS4, PKIG, ZNF77, VSTM2B, PDXK, POLR2A, SLC7A6, ZFP3, ADAD2, SYNDIG1, HS6ST2, FSD1, TLCD3B, BRI3BP, ASB8, PVR, FNDC3A, MPND, BTBD2, PLD3, DNAL4, LRRC4B, MARCHF9, MED16, DUT, DLEU7, GCHFR, ARL2BP, CALM1, KCNG2, CMTM1, AKAP1, TBC1D25, MSL1, ACTN1, MAGIX, ZNF626, CCNDBP1, RGS6, ZNF530, CDR2, PPP1R12C
Column: elife-70779-fig8-data2.xlsx-Raw_enrichment_results-Unnamed_1143
Caption: of the adjusted p-value of each term. See also Figure 8—source data 1 and **Figure 8—source data 2**  Enrichment results of the genes in the consensus module (colored ‘turquoise’)

Genes (190): MPND, PNMA6A, MAP3K14, AP3D1, PPP2R1A, ARMC7, LDAF1, ZNF470, RAB15, ATP2A3, PCBP3, KISS1R, GPR12, ZNF154, HS3ST2, MAPK3, KLK7, TBC1D8B, SCRT2, RAB27B, GFOD2, TSLIG3B, TSHZ3, TAF4B, MIEF2, NOP56, PRMT7, OTUD5, METTL1, CCDC157, PGRMC1, DNAJB7, HCN4, GPC3, ZNF385C, FANCM, CCDC184, WDR44, XPOT, ZNF563, CACNB1, ZSCAN29, WFDC1, CFAP119, MAGEC3, MAPK6, CBX7, TMEM132E, RNASEH2B, NMT1, SKA1, GART, HNRNPL, PI4KA, SAMD10, BRCC3, ATRN, ALG12, RHOV, PTCHD1, PACSIN2, REPS2, APMAP, NDN, BOLA2, SPRY3, GLOD4, RAB40B, KLF16, ANGPTL6, FGF9, AACS, KLK10, CMTM4, RPUSD2, ASB7, DYNLT3, EML1, CD276, R3HDM4, HIPK4, C19orf12, KCTD17, ARHGAP44, SYT1, PPP1R12C, NTRK3, CRNKL1, METTL2A, CORO7, DCUN1D2, VSTM2B, KCNK15, STMN3, PITPNM3, KITLG, TMEM106C, EIF2AK4, SLC35E1, SRXN1, NONO, SULF2, LIN7B, SEPTIN3, GPRASP1, DNAJA3, FXYD7, ADNP, INSM1, CHP2, PABIR2, SREBF2, OGFOD1, ZNF468, DHDH, SLC66A2, PIP5K1C, TBC1D22A, TOX4, CX3CL1, POLR1G, RNF6, LINGO1, PGP, NPIPA9, TUBGCP4, SPPL3, SLC47A1, SNAP25, ZNF41, TMEM266, NUMBL, BCO2, B9D1, KAT7, ZCCHC3, TEX29, TOMM40, SHFL, ACACA, TMLHE, TRMT6, RNF43, SLC17A7, CA4, CDADC1, SLC35A2, CSNK2A2, EID3, CBX6, RDH12, SLC23A2, ZNF430, TLE6, APC2, ZNF287, EGLN2, TM9SF4, DOC2B, DCAF4, MAZ, HERC1, PDZD9, PALM3, SLC25A42, COPS2, ZNF546, MEIS3, AIRE, CACNA1F, RMI2, SLC12A5, SYT5, ZNF235, TTC7B, GALNT16, GARIN5A, SLC38A1, USP31, NPTXR, ZFP28, GCH1, TINCR, CDC6, MCTS2, RASL11A, CAPN12, CDH7, SENP3, GDPGP1
Column: elife-70779-fig8-data2.xlsx-Raw_enrichment_results-Unnamed_1144
Caption: of the adjusted p-value of each term. See also Figure 8—source data 1 and **Figure 8—source data 2**  Enrichment results of the genes in the consensus module (colored ‘turquoise’)

Genes (188): RCCD1, BMP2, PNMA6F, KCNB1, SYNGR1, POLR2E, TP53RK, ELAC2, CCNE1, LNX2, SLC5A3, IDH3A, TBCD, GABRB3, TP53BP1, SNN, PLK5, ACTN1, RASGRP1, UBE2G1, COASY, AMIGO2, AKAP10, SLC8A2, LYLDT1, MEAK7, COL2A1, L3MBTL2, TTLL1, POLR2C, TPX2, KLHL10, DHPS, GPRASP2, RTL5, SCARB1, INSM1, HAS1, SYT5, DOK6, ASPDH, PPP6R1, NPTN, CA7, ZNF233, ZNF630, KCND1, VPS18, PTPRA, KCTD1, RBFA, FBXL19, IDS, REM2, ATP23, THAP11, ITGA3, RAD51, TADA2A, NOPCHAP1, USP12, B9D2, ARHGDIG, ZFYVE1, CDC25B, DBNDD1, FXR2, LIN7A, TNFRSF13C, SMPD3, CDIPT, RTL8B, KPNA3, ALG12, MOCS3, WDR7, HEXIM1, GNS, RRP7A, TMEM132C, FBXO27, MYZAP, CDIP1, LINGO3, CRHR1, YWHAB, CFAP410, RPH3AL, ZNF28, CLPTM1, PEAK1, CCDC144A, TLE5, CSNK1G2, GAS6, PPP1R37, USP31, PRKACA, LOC122526780, KLK10, TSC22D3, SPTBN4, WDHD1, RNPS1, RNF113A, BORCS8, MTMR4, TLK2, GALK2, NRSN2, EEF2K, USP27X, FAM110A, INSYN1, KISS1R, NUP93, SOX1, CBX7, TSPAN7, LHB, SERPIND1, SLC39A9, SCRT2, BUB1B, KIF3B, ZNF845, CSNK1G1, NUDT4, CDK8, FOSB, EARS2, ZNF830, SCML2, ICAM5, EIF2S3, CAMKK2, SCAF1, FLT3, C19orf12, PRKCB, MED26, SAFB, PABIR2, ZNF48, NAPB, GPHN, SMIM17, DNAJC5, LRRN4, SSTR3, RPS6KA5, EVL, MATK, ZNF671, HNRNPL, UBXN6, ZNF610, JPT1, C19orf73, MDGA2, INTS6, FTCD, SULT1A4, RNF112, DMKN, MRM3, ANKRD27, ISM1, CRYM, PGRMC1, TP53AIP1, TCEA2, DNAJA3, ZFY, MBD2, STAC2, DET1, ENTPD6, SPRY3, SACK1G, NDRG4, MOV10L1, TTC12, ZNF493, ATP1A3, RNF215, CPAP, MAP3K10
Column: elife-70779-fig8-data2.xlsx-Raw_enrichment_results-Unnamed_1145
Caption: of the adjusted p-value of each term. See also Figure 8—source data 1 and **Figure 8—source data 2**  Enrichment results of the genes in the consensus module (colored ‘turquoise’)

Genes (191): GNA11, TBC1D3L, SEC14L4, TMEM106C, CHAMP1, LRRC4B, GALNT16, ZFY, STOML1, RBM23, GPR68, CDKL5, DRD2, NUDT10, RNF24, WDR7, DOK4, P2RX6, CLCN5, DOP1B, KPTN, GABRA5, CDIP1, FBXW9, C12orf75, ZNF835, LIPC, PDK2, USP22, LIN7B, VPS53, SLC16A7, DISP2, PPM1E, BRSK1, KANSL2, CD226, CDH2, PAK3, PDZD9, ZNF208, TBC1D30, GPRASP3, DOC2B, ATP1A3, IL11, EIF2S1, SLC27A2, GCHFR, SYNGR1, CBARP, TFE3, RASL11A, ZFP92, LIG3, SPNS2, EARS2, CYB561, ZFP90, RTL8C, RNF34, ZNF468, ST8SIA3, TXNDC11, ATP2B3, SEPTIN3, NUMBL, SEZ6L2, SMIM10L2B, BMP2, MGAT3, ADGRL1, KCNG1, RIOX1, KIRREL2, LOC102724594, ATP8A2, ARHGAP32, SHBG, PPP2R1A, TTC9B, GRIPAP1, CPT1C, MAP1A, RINL, PTGIS, MED31, PACSIN2, SPPL2C, MACROD2, KCNB1, PPFIA2, POLR3E, PGAP6, DNAJA4, PLCB1, ATP7B, FDX2, MGRN1, UBFD1, FTSJ1, SEMA6B, ACLY, MTUS2, PGAP3, F7, ZNF528, HSFX1, MESP1, DNAAF2, PANX2, EDC4, FAM110A, SYNDIG1, PYGB, NPIPB12, PRC1, GRIK5, PFKM, FSIP1, GDE1, PLD6, B9D1, PCNT, DLEU7, TRPM2, GNG7, GOT2, ZNF512B, C20orf203, FBXO34, ZNF587B, REXO1, COX10, INSYN1, CITED1, TSHZ3, RRAD, CCNE1, LINGO1, BTBD2, BRI3BP, EFNA2, PRKCG, GGA3, PPFIA3, HSD11B1L, PPP1R37, GALR3, RANGAP1, ZGLP1, ZNF285, PDK3, ADNP2, VSIG10L, DEGS2, BLOC1S3, CACNG3, HEXIM2, TRIB3, RSPO4, MLX, QTGAL, PEG3, NCAN, USP10, ARL2BP, SLC47A1, STEEP1, TOMM34, WASF3, TIMM22, PIF1, PRSS36, ABCA3, PLEKHD1, LRFN1, SLC9A7, TDRD12, RTN2, LZTS3, FLT3, TMEM255A, ZNF689, CHAC1, TMEM38A, ZFR2, MOV10L1, MRPL42, GLT1D1, MCAT
Column: elife-70779-fig8-data2.xlsx-Raw_enrichment_results-Unnamed_1146
Caption: of the adjusted p-value of each term. See also Figure 8—source data 1 and **Figure 8—source data 2**  Enrichment results of the genes in the consensus module (colored ‘turquoise’)

Genes (192): TSHZ3, GRIK5, FMNL1, RS1, FLT3, DMWD, PLCB1, APMAP, ZC3H7A, NUAK1, ZNF845, RHOV, PTGIS, SV2B, GRIA3, PABPC1L2B, SLC7A1, AKAP8, ACE, ZKSCAN2, NKPD1, DIRAS1, ZFP64, DNMT3B, GRB2, TIMM50, CCDC88C, PCSK2, HS3ST3B1, KCNS1, TAFA2, CCNP, SAMD14, SIM2, TIPE1, CRABP1, PPIP5K1, CX3CL1, FLCN, CACNG8, ACOT4, ISLR2, GEMIN4, ASB8, KLK5, BAHD1, LRRC37A, TTC5, RSPO4, TMEM229B, CD99L2, DDRGK1, SUMO3, WARS1, GINS1, MAZ, ZW10, TTLL1, THUMPD1, RETREG3, TEF, NTN4, B4GALT5, FZR1, KLHDC2, ZNF28, SMIM10L2A, ZNF574, PAK5, EEF2K, PWWP3A, ANKRD27, CCNF, LPIN2, CES3, ZNF681, PSMD3, GLYR1, RAB11FIP3, C19orf73, ZNF610, MTFMT, TCF20, MGAT3, KLF16, ANKRD54, PANX2, MGRN1, ZNF229, GPR12, NUDT11, FDX2, CDH8, NAPA, PNCK, IL17RA, SLC6A15, AP2A1, ZNF814, BEX1, PEG3, SBF1, EFNB3, UBE2L3, PDE4A, MTUS2, MESP2, DDX3Y, CACNB3, UBFD1, ZNF304, NEDD4L, KCTD13, RNASEH2B, ADCYAP1, UBE2S, SLC47A1, LONP1, AP3D1, MYBBP1A, SAMD10, GABRG3, TMEM132D, TRIM37, STOML1, COL2A1, RBM11, PRMT5, NLE1, ZNF385C, TM6SF2, CRK, CFAP119, IL11, ATCAY, GABPB1, GSPT2, SMIM10L2B, MAGIX, CHP1, ATP2B3, CDK8, FBXO27, USB1, GPR179, RTTN, TLN2, LANCL3, C2CD4C, SLC35F4, KDM2B, MIEF1, CDH3, SIN3B, PORCN, EXOC3L2, ALG11, KIAA0513, AACS, SEPTIN6, SLC35E4, ST8SIA3, CDK16, C17orf100, FAAP24, WDR45, SLC39A9, TMEM74B, CDR2, DDX28, KCNJ12, WIF1, AKAP10, TRIM72, CCDC177, SCAF1, RPH3AL, B4GALT6, ADPRHL1, SYNE4, ZNF649, EGLN2, TNPO2, SLC25A17, PRDM10, DCTN5, IDH3A, HTR2C, ADRA1D, CSNK2A1, GPR176, TTLL12
Column: elife-70779-fig8-data2.xlsx-Raw_enrichment_results-Unnamed_1147
Caption: of the adjusted p-value of each term. See also Figure 8—source data 1 and **Figure 8—source data 2**  Enrichment results of the genes in the consensus module (colored ‘turquoise’)

Genes (192): BLOC1S3, YJEFN3, MLLT1, ANKRD27, ZNF615, MAP1LC3A, OCEL1, RBBP9, MIEF1, POLR2C, SH3KBP1, LINGO3, CIAPIN1, WIZ, PRKCG, RIMBP2, CYP1A1, REXO5, SLC9A6, LIAT1, PRNP, MYPOP, ZNF468, MAPK8IP2, DEDD2, POLR3B, TRIP11, C11orf71, TTLL12, HS3ST2, TBC1D24, GALR2, TINCR, KLK10, MBOAT7, GLYR1, CYP24A1, USP25, ZNF749, PRKCB, PLD3, MFSD12, EIF3L, PDE4A, VCPKMT, ST13, ZNF416, BEAN1, SOCS7, ZNF180, ARMH4, ALKBH6, RHOF, MED9, CKAP2, NOS2, MAGIX, WASF3, PLA2G15, PDCD7, CDH24, MMP15, POLR3E, PNMA1, PIGQ, ENTPD6, APC2, TDRD12, KCNH6, AMDHD1, ANKEF1, MSL1, TCEAL1, USP22, ZSWIM9, USP12, GAREM1, DNAJA4, PLEKHD1, USP27X, USP11, MAP3K14, TPM1, TMEM121B, SLC17A7, SELENOV, ENTREP2, DCTN5, HLCS, AP2B1, RTF1, OPRL1, DLGAP1, TUBG1, WDR88, ATF5, EBP, B4GALT5, GRP, SLC43A2, KITLG, RTBDN, PYDC1, HS3ST4, ZNF628, DMXL2, OSBP2, RSL1D1, ARG2, KCNH4, ZNF574, SLC8A3, CDKN2D, NECAB3, SNPH, AKAIN1, NAGPA, ZNF528, LRFN1, GDPGP1, XK, PDZD4, MAGED1, SIRPA, CKMT1B, EIF2AK4, APLP2, CCDC184, ST8SIA2, XIAP, DNAAF9, PFKM, DOC2A, C19orf12, LRRC37A2, SHC2, MED6, VPS18, ALOX15, GLOD4, PIGT, WDR25, MTUS2, PYGB, CHD3, CBLN2, CES4A, MARK4, GSE1, TMSB4Y, PPP1R9B, ZSCAN1, RRP7A, SNAP25, MEI1, FAM156A, CSNK1G2, DLG4, YPEL2, B9D2, ZNF554, CACNA1I, PPM1H, PRRT2, BCAS4, DDX3Y, RND1, GABRQ, NEDD4L, SRXN1, SLC7A1, PARP2, UBL3, RNF113A, ADARB1, ZCCHC12, AKAP10, NANP, RAD51, DCUN1D2, PABPC1L2A, TTC19, TANGO6, TMEM132C, MAPK1, YEATS4, CHRNA5, MPPED1, PPP6R2, INTS6, EEF2, FBXL19
Column: elife-70779-fig8-data2.xlsx-Raw_enrichment_results-Unnamed_1148
Caption: of the adjusted p-value of each term. See also Figure 8—source data 1 and **Figure 8—source data 2**  Enrichment results of the genes in the consensus module (colored ‘turquoise’)

Genes (192): ZNF843, ATP6V0C, SCRT2, BCL7A, TIMM50, VPS53, BUB1B, KCNC3, EPOP, CA12, BTBD2, NAGPA, MADCAM1, LMAN1L, GSPT1, PSPN, MMP17, MAST1, NOS2, CFAP20, PIP5K1C, SREBF2, DEDD2, CHTF8, KLHL33, ZNF529, GAS6, GRIA3, ADAM21, CACNG8, LENG9, RILP, KDM8, WFDC2, MPPED1, INPP5J, NSMCE3, SEC23B, SLC9A5, TUBG2, SLC35A2, MAP2K1, GRP, POLR2C, FKBP11, ABHD8, NOL4, CRABP1, ZNF530, ZBTB7A, ZNF473, ATP6V0A1, KCNAB3, ZNF774, DACT1, CDKN2D, FBXO31, CENPV, CACNG3, CKMT1A, NLK, SYN1, ISM1, CADM1, TTC9, ADAMTS8, PNMA3, ERCC2, CDR2, PLK5, LDAF1, GGT7, SLC7A8, ARL17A, CCDC47, SLC7A1, TTC3, PPP2R1A, ZNF556, DYRK1B, FAAP24, DOK5, CDKL1, CRHR1, BEGAIN, PRKCB, SPTBN4, RASL11A, CCDC106, GLT1D1, GPR173, CARM1, FAM174B, SHANK3, RDH11, MARK4, LGMN, SEPTIN6, CHRNA3, SAMM50, SIRPA, TMEM272, PACSIN2, GGNBP2, UBL3, ADNP, CHAC1, ZNF410, ZNF845, ALG1, IGLON5, NUDT4, STK35, RIC8B, TMEM184B, KLF16, TOMM40, DPY19L2, LRP3, ZNF28, MRM3, CCDC177, GPR12, ZSCAN18, TMSB4Y, CACNA1I, NETO1, CDIPT, NUDT10, ELK3, EARS2, ASB8, DYNLT3, SAFB, GLTPD2, KATNAL1, DOK4, PCBP3, MAPK3, MAP7D2, GCHFR, TDRD12, LYLDT1, RANGAP1, XKR7, LOC102724594, FGF13, CPLX3, NLGN4Y, PRMT1, RAPGEFL1, ZNF675, TOM1L2, ZNF526, NCAM2, TSHZ3, NOVA2, LYSMD2, SUGT1, ITPKA, PYGB, PPM1F, SLC7A6, BCAS4, ATRN, ADSL, SBF1, TMPRSS9, CMTM4, STX1B, TMEM143, MC4R, XYLT2, PEX26, MAP1LC3A, MAGED4B, KCNMB4, SLC23A2, SYP, CHIC1, YBX2, DCAF12L2, RNF157, RAB40C, EPB41L3, CLTC, L1CAM, VN1R1, EPN1, KCNJ12, NANP, AP1M1
Column: elife-70779-fig8-data2.xlsx-Raw_enrichment_results-Unnamed_1149
Caption: of the adjusted p-value of each term. See also Figure 8—source data 1 and **Figure 8—source data 2**  Enrichment results of the genes in the consensus module (colored ‘turquoise’)

Genes (194): TJP3, ZNF48, MED6, ASMTL, DLK1, KATNB1, ALOX12B, EPN3, DNASE1L1, COL6A1, GINS1, RNF152, CHAMP1, FAM161B, MAGEC3, CHRNA5, ZNF668, TASP1, ULK1, PTGR3, GSS, RPA1, PSMC4, UBFD1, ALG1, HAPSTR1, MAPRE2, MAP3K9, ULK3, UTP4, ANKRD27, LTBP4, PAFAH1B3, MAGEH1, WDR76, JPH3, AP3D1, KDM5D, LRRC36, USP12, GSG1L, RHBDL1, YIPF2, PRPSAP1, LTK, CCDC184, RHOV, DHRS11, KANSL2, NEURL4, TIMM22, ATL1, CREB3L3, STK35, MINK1, AFF2, ATP7B, EPS15L1, SLC8A3, ABTB3, SHISA9, ZNF582, TUBA8, XKR7, SYNGR4, ZC3H7B, DISP2, PIP4K2B, DIRAS1, CA4, SLC24A3, NUDT11, ZKSCAN2, SLC25A17, PRMT7, FOSB, ASPDH, PRR14L, RPS6KA3, SLC16A2, CHGA, TRIM69, UNC45A, CDS2, GSK3A, CA7, CNMD, ARF3, TTLL1, CDK17, GPATCH1, PORCN, CRYM, CACNG3, ZNF77, HSD11B1L, NLK, DAAM1, LRRC28, MC4R, MYADM, GPI, RSPO4, HERC1, LRRC37A3, MACROD2, FAM156A, RTL6, SELENOV, PPP5C, DDA1, ZWILCH, ADNP, MRPL42, B3GNT4, CCR10, PIP4P1, REXO1, CPLX3, CHP1, TMC2, ADSL, RADX, ZPR1, KCNG1, KICS2, OPCML, CRB3, DOK4, KRT17, GARIN5A, ZNF610, ZNF772, SMARCA1, HCN2, HS3ST2, RDH13, ZNF567, KCNJ4, ZNF287, FARSA, PTPRR, TMOD2, APP, ZNF329, EPN1, XIAP, UBE2L5, ZNF526, RUSF1, SEZ6L2, CPT1C, ACOT8, PPP1R3E, GOLGA8H, ZNF649, CACNA1F, TMEM132D, DRG2, RBM11, C19orf12, WNT3, MAPT, GH1, CARM1, KATNAL1, ZNF468, PLCXD1, TMEM97, SULT4A1, ACTN1, KIF3B, CLPTM1, ADISSP, UBL3, GEMIN4, DYRK1A, ATP6AP2, RASGRF1, GINS3, PIM2, PNMA6A, GGT7, TMEM200C, UPF3B, SEPTIN3, NLGN4Y, MBOAT7, CBLN4, COASY, PDPK1, CSNK1G2, ZNF134, FLT3
Column: elife-70779-fig8-data2.xlsx-Raw_enrichment_results-Unnamed_1150
Caption: of the adjusted p-value of each term. See also Figure 8—source data 1 and **Figure 8—source data 2**  Enrichment results of the genes in the consensus module (colored ‘turquoise’)

Genes (191): GALNT16, ANKRD24, PUS1, TLE6, RELCH, CIC, KANSL2, RPAP1, PRDM15, COQ6, TNK1, SLC35E1, GSS, GDI1, CAMTA2, ZNF829, LYSMD4, ZNF780A, KRABD5, C20orf203, RTF1, NTN4, SHANK1, CACNA1G, PNMA8C, ZFP28, ZNF689, RRAD, VMA12, ZNF845, CNTNAP1, MOAP1, ZNF181, PRKCG, BMP2, MOCS3, ZSWIM3, RPRML, RTN4RL1, ST13, TDRD12, NOP56, ZNF544, PCDH8, GTPBP3, HSPH1, SLC7A1, ARHGAP28, WDR24, HSFX1, AP2A1, EBP, NANP, ZKSCAN2, ZNF280B, JSRP1, HAP1, PLD6, NIP7, LONP1, SLC22A17, ANKRD34C, ATP9A, SMARCA1, EPS8L1, ALOXE3, DCTN5, UBE2L5, AURKA, PARP2, GOT2, PCSK2, PRR19, SHROOM2, KLF16, LEO1, GSPT2, USB1, PCNT, ZNF667, WDR88, SLITRK4, ZNF549, KNSTRN, SORD, RASL11A, KLHDC4, SLC25A17, GALR1, NPTXR, LASP1, TM9SF4, CACNB3, USP31, CYGB, FGF22, TBC1D8B, TRIM69, OPA3, FAABTP, ALKBH5, KRABD4, KLHL34, GLOD4, ZNF615, ASMTL, KATNAL1, KCTD13, VPS26B, YIPF2, MLX, SAMM50, LRRC4B, USP27X, RCCD1, TTLL1, APAF1, MATK, PTPRM, WNT10B, RGS9, PDZD9, NIN, GEMIN7, CYTH2, VPS33A, VPS18, TTLL12, JKAMP, RIMBP2, GRIN2A, NRIP1, CCNE1, RGS6, MACROD2, ZNF554, USP51, RAD23A, ULK3, HSD11B2, CHRNA3, FXYD2, NAA20, KATNB1, PRSS8, SBK1, TEF, PRDM4, NUP50, ABR, DEPDC5, ACACA, TMEM97, NUMBL, SCN4A, HSP90AA1, TTC9, RBFOX1, CSNK1G1, LENG9, TUBB4A, XPOT, XPNPEP2, LRRC37A2, FAM219B, TMEM74B, HS3ST4, ZNF551, APPBP2, TIMM29, LCTL, ZNF219, OTUD5, DYRK1B, ADAM21, TMEM255A, CHRNA7, TMEM191B, SMPD3, ALG11, ATP2B3, ADAMTS5, MRTFB, RLIM, MAGED2, CDC25B, MMP24OS, ZG16B, ZNF528, RTN2, INO80C
Column: elife-70779-fig8-data2.xlsx-Raw_enrichment_results-Unnamed_1151
Caption: of the adjusted p-value of each term. See also Figure 8—source data 1 and **Figure 8—source data 2**  Enrichment results of the genes in the consensus module (colored ‘turquoise’)

Genes (193): PIF1, ZNF780B, THYN1, ZFP3, RETREG3, TNFSF9, KCNG2, RTN1, CD99L2, SNPH, SORD, MAPK6, MINAR1, ZFR2, RPP25, MBTPS2, EGLN2, AFF2, TIAM1, ATF7IP2, DCAF4, MLLT1, ANKS1B, TMX3, FLT3, ZNF470, LRRC37A3, CACNG7, ZNF106, HS3ST4, UBE2L5, DNMT3B, CBX7, SMARCA4, CHP2, TERF2, SLC9A7, GNS, DENR, UNC13A, IL17RA, UNC119, CLTCL1, TRHDE, PLXDC1, ZFP64, FLCN, RAB12, SHD, METTL22, SGSM2, SLC37A1, ADAM20, AMDHD1, KLHL33, YWHAH, PGBD4, HSPH1, ZNF534, CDH8, BECN1, TRO, BAHD1, MIEF2, GNAZ, BFSP1, ITPKA, CDH3, QPCTL, MAGEE2, CTU2, SLC9A5, TADA2A, RND1, PRKCG, ATF5, MMP15, PPP2R1A, AAGAB, ASMT, UBL3, ZNF584, ZNF814, XKR7, PPP1R37, CSNK1G2, IER2, CACNG5, PNMA8A, TOM1L1, FRMPD3, USP25, PARVB, UTP14A, PNCK, EEF2K, MAP3K9, CERS3, SARM1, VMA12, ZNF556, TIMM29, ZNF416, KDM8, PAFAH1B3, DDN, UBL4A, FBXL16, AP1G2, PRSS36, SUPT16H, PTPRA, ARL17A, DESI1, OLFM4, NUDT10, ACLY, LZTS3, CHAC1, MMP24OS, MCAT, CCDC120, FLYWCH1, SLC39A9, SV2B, CSTF1, TNFRSF11A, SLC39A6, ZNF569, PPP1R12C, SULT1A2, TMPRSS9, SIN3B, AP5S1, MPPED1, FXYD7, NLRP2, KLK5, MAGED4B, SPIN3, MMP24, RRN3, CFAP119, KIF3B, MSL3, WSCD2, MXRA7, PALM, FAM219B, B3GLCT, EARS2, TMEM145, PDCD2L, ABHD12B, ST13, CFAP61, UBR7, RANGAP1, DOC2A, CRK, LIN52, KCNG1, MMP17, XIAP, CACNB3, LMTK3, DMWD, CTSA, TMX4, ZNF839, ATP6V0D1, FAAP24, GTSE1, ZNF267, TLE5, ZFP28, PCSK2, FXYD6, KPNB1, BCAS3, USB1, GALNT9, MAP3K10, TBC1D25, LINGO3, RASGRF1, NLGN2, DUOX2, ANKRD27, LRP3, CKAP2, VAMP2, MRM3
Column: elife-70779-fig8-data2.xlsx-Raw_enrichment_results-Unnamed_1152
Caption: of the adjusted p-value of each term. See also Figure 8—source data 1 and **Figure 8—source data 2**  Enrichment results of the genes in the consensus module (colored ‘turquoise’)

Genes (192): SLC43A2, ARHGEF9, ZNF132, MAP1S, DIRAS1, ARSF, TSHZ2, UQCC1, CALM3, GRIP1, ZFYVE1, KDM8, TIMM22, NECAB3, ZNF470, KATNAL1, PIP4P1, KLK10, FKBP11, MEGF8, WDR45, MOCOS, SART3, SACK1G, INSM1, SEC23B, RTTN, KIF3B, UNC79, NCAM2, ATXN7L3B, WDR13, PRKCB, TMX3, RDH13, JPH4, FRMPD4, ST8SIA2, SEPTIN5, POLR3E, PGK1, SLC66A2, SLC30A4, TLK2, FSD1, VPS35, MED6, SIX4, LRRC36, ZIK1, BFSP1, TBC1D22A, NUDT11, SLC7A1, ARNT2, PFAS, SARM1, NUP88, ZC3H7B, SULT4A1, PPP6R1, GNG13, ZNF41, DMKN, CFAP20, POLE, SPC24, CHP1, SCAMP5, PDZD4, AP3D1, ZSCAN1, GNA11, B9D2, RGS6, MTCL1, NSDHL, BMERB1, RAB2B, LRRC57, TLCD3B, RBM12, RPP25, TRIM72, FRY, NKPD1, TMEM185A, TBKBP1, CTCF, PSPN, NUP50, BEAN1, RALBP1, MYPOP, TUBG1, POLR2A, ACAD8, BABAM1, MEI1, GPI, TMEM121B, SYNDIG1L, TRIM9, KL, PMEPA1, DMWD, CCDC32, PLPPR3, TEKT5, MGAT3, TRAF3, PIGS, MPPED1, ZNF181, SUGT1, RND1, COX11, PCDH20, PLCB4, NSF, RAB3D, SMIM17, EIF3C, NOB1, ZNF610, CACNG4, SLC12A6, UBQLN2, BCL2L10, DKC1, ATP9A, PANK2, CCNP, ACOT9, GSG1L, RTL9, MAP3K10, RUNDC1, ZNF385C, GNG7, SIRPA, TENM1, LTK, MTFMT, MMP15, CDT1, CACNB1, ATCAY, PLEKHD1, HAS3, JMJD6, HUNK, MCOLN1, RGS9, HSPH1, MBOAT7, FAM156A, UBFD1, GPATCH1, BCR, ZNF335, MED9, L3MBTL2, CACNA1A, ZNF473, WDR4, DDRGK1, KREMEN2, C15orf61, ZNF57, FBXL19, SHF, SLC25A14, BLTP3B, PRR19, RFPL2, DUSP14, ABCB9, C20orf203, ABAT, ZNF28, ASB7, ULK1, RHEBL1, SCN4B, G6PD, SULT2B1, ELK3, TMED3, CACNG8, MNT, ZNF570
Column: elife-70779-fig8-data2.xlsx-Raw_enrichment_results-Unnamed_1153
Caption: of the adjusted p-value of each term. See also Figure 8—source data 1 and **Figure 8—source data 2**  Enrichment results of the genes in the consensus module (colored ‘turquoise’)

Genes (193): SPIN3, MYPOP, PKMYT1, MAPK3, ZNF219, SCN2B, FBXO22, CHTF8, ZNF30, ZNF711, PNMA6A, HLF, ZNF28, SBK1, TP53RK, CEMIP, CTXN2, PRPS2, ABHD8, PITPNM2, ABCC1, TM2D3, TXNDC16, KLHL1, LTBP2, TAFA5, KAT14, MED16, ALDOC, CELF5, UNC119, PHF20, GPR173, ARVCF, INSL3, CACNG5, SLC24A3, PDCD7, RANGRF, PAK3, MAGIX, CABIN1, CD99L2, CMTM1, MINAR1, MIEF1, SLC25A23, DCAF12L2, ORC6, PAK5, HAUS2, KCNC3, RAP1GAP2, GLB1L3, MAP2K5, CDR2, ZNF574, HSD11B2, RANGAP1, ZNF843, MFSD11, PSMD12, ARF3, AFG2B, TANC2, APP, LENG9, STS, TMEM186, STX1B, CHP2, ZSWIM4, RIOX1, RTF1, RNF24, TMC2, MPP1, ZSCAN18, DNMT3B, GTSE1, SYN3, CAMSAP3, IGLON5, RPUSD2, ACTR6, ZNF468, HSPH1, DACT3, HS6ST2, SCAMP5, KL, GNB5, SOCS7, ZNF835, CRK, TUBA8, DNAAF9, CSNK2A2, GDI1, ZNF181, PDCD2L, GSPT2, BRSK1, KCNC2, CELF4, YEATS4, OTUB2, TTC9, KCNH4, SENP3, VSIG10L, CACNG3, NBEA, KIRREL2, CFAP20, FAM174B, THOP1, EIF2S3, PNPLA5, SLC38A6, EXOSC6, SMIM17, CD226, B3GLCT, VAT1, NOVA2, CORO1C, RALBP1, DOK5, NAPB, TUBG2, SREBF2, NMRK2, PHLDB3, ZFP64, B9D1, PLD3, LPCAT4, CNFN, LRP3, MIS18A, STAC2, PCSK1N, BOLA2, UBL3, MAP1LC3A, C20orf203, DESI1, CARMIL2, CNMD, TOX4, SPHK2, RAB3D, RPAP1, PGAM5, BLOC1S3, SPAG4, ZNF324B, DHRS2, FKBP11, CDK17, AMN, DCAF4, SIPA1L3, ZNF530, TUBA1B, RAI1, JSRP1, ZNF407, PKNOX1, TTC9B, DIRAS1, SEMA6B, PUS1, RAB22A, TPSB2, TLE6, WNT3, SYN1, MRPL10, STK26, AMER1, RBFA, CCDC177, RILP, TVP23A, IKBKG, GSG1L, CBFA2T3, RPAIN, ELAVL3, VAPA, SYT5
Column: elife-70779-fig8-data2.xlsx-Raw_enrichment_results-Unnamed_1154
Caption: of the adjusted p-value of each term. See also Figure 8—source data 1 and **Figure 8—source data 2**  Enrichment results of the genes in the consensus module (colored ‘turquoise’)

Paper: PMC9005191 (part 101 of 167)
